Paper: PMC10900733
Gene lists read by software from the paper's tables and supplementary files (Rummagene). Names were converted to human gene symbols, whatever the organism studied; row order is not kept.

Column: 12864_2024_10134_MOESM1_ESM.docx-5-Genes
Genes (54): A2M, AASS, ACACB, ACER2, ACMSD, ACOT12, ACTN2, AGL, AMDHD1, ANKEF1, ARG2, CDK3, EGFL8, ENPP5, FBXO44, FOXO3, FREM1, GCA, GHRHR, GPT2, GSTA4, HAL, HIPK3, IRS2, ITGA7, KHK, LAMA5, LAMB3, LPIN1, MERTK, MORC4, MT1A, MYOZ1, NEDD4L, OAT, OCIAD2, PAXBP1, PLBD1, PLIN1, RCN3, RETREG1, RNF125, SCD, SERPINA6, SLC16A6, SLC17A2, SLC2A1, SLC7A2, SLC8A3, TAF6L, TM7SF2, TMOD4, TPSB2, VNN1
